Gene lists read by software from the paper's tables and supplementary files (Rummagene). Names were converted to human gene symbols, whatever the organism studied; row order is not kept.

Genes (6): DIO3, DIO2, MAB21L3, CENPX, ACKR2, UBA7
Column: 122_2023_4509_MOESM1_ESM.docx-5-Donor_line
Caption: partner using their own tester line and field network (for further information, see File **S1**)  Supplementary file1 (DOCX 1723 KB)

Paper: PMC10786986
